Paper: PMC11919901
Gene lists read by software from the paper's tables and supplementary files (Rummagene). Names were converted to human gene symbols, whatever the organism studied; row order is not kept.

Column: fgene-16-1533567.nxml-TABLE_1-Gene_symbol
Genes (8): ADCY4 THBS1 TGFB3 BMPR2 FGF7 ACTA1 MTOR SMAD4

Column: Table2.xlsx-MIS_0_9-Symbol
Genes (855): BBS4 MMP8 ITGB8 XYLT2 SEMA3A COL5A3 LAMA5 LGR5 PROKR2 PDGFRB NRG2 IL1B CACNG1 IGFBP2 GRK7 RBP1 COL6A5 CSPG5 HRH1 TGFA GALR2 CNGA1 GALR1 GPR150 SEMA4D COL4A5 PLOD2 GRPR LOXL2 SIK2 KCNJ5 EDN2 WNT11 OPRL1 PRKCA ITGA10 RXFP2 AHI1 ADAMTS19 PGR FZD4 CHST6 HSD3B2 MC1R BMPR2 ACVR1 NPHP4 FGF23 HSD11B2 SHH GLP1R RXFP1 LPAR1 TSHB SCG3 GNAI2 PTPN11 RASGRF2 MEN1 ACTN1 MMP7 GSTA2 GAST GREM2 ADAMTSL1 ADAMTS18 ADAMTS12 DSEL PROK1 PAPPA2 SOST CX3CL1 TAAR5 TERT KDR NPFFR1 LEFTY2 CYP3A5 ADRA1A GH2 LGR4 PKD1 LTBP1 MC2R THRA HCRTR2 NTF3 FGF9 ADAMTSL3 POU4F1 GIPR TACR3 MXRA8 SSTR1 BMP4 PPIB ARHGAP35 DRD5 VEGFD RGS9BP COL21A1 FGF16 OMD FGF4 RCVRN ALB ADCY4 GNAS PIK3CA CSGALNACT1 ESR2 ITGA8 ECM1 COMT ASPN APLP2 FLT4 SCUBE3 RGR BGN TNC ITGA2B LRP5 CCN1 CHRDL1 FAM20C FBLN5 GPR27 CACNA2D2 PRLR CHST15 AOX1 ADAMTS16 MMP17 RLN2 SERPINH1 PRPF6 CCKBR FGF18 TNFSF11 EVA1A GRP SNRNP200 NFATC1 RAPSN SSTR5 PSG5 GRM1 CACNA2D1 MMP20 GPR176 CP NMUR1 COL22A1 EGF GNA14 MAPK9 LOXL4 CORT SEMA5B PTGFR EREG CXCL12 FAT1 IGFBP6 ADORA2B RSRC1 PRPF31 COL26A1 MEPE PPP2R2A CACNA1C CALU ITGA7 NUCB1 IQCB1 GNAT2 KCNJ16 PTHLH WNT3A CHRD B4GAT1 ACTA1 COL23A1 NANOG TNFAIP6 MAP2K7 ITGA2 GPR45 ICAM1 MFGE8 SOX9 SERPINC1 SDC3 MFAP5 FGF19 SPP1 MAPK8 TAC1 CD34 ADAMTS8 HDAC1 ALDH1A1 SSTR3 OPRD1 HTR4 WNT5A NFE2L2 RET COL19A1 SIX3 AGTR1 ADRB3 COL4A6 RARA AGRN SULT2A1 ENAM AGTR2 FGFR2 DDX23 CHRDL2 TMEM132A MMP15 TAAR2 PDGFB P2RY1 CALCA CACNB1 MMP13 RLBP1 SEMA6A OPN3 GNA13 IGFBP5 P3H1 P4HB CYRIB MMP12 RGMB MMP25 GPC2 NCOR2 CALCB F2R SOX2 LTBP3 HRAS RAMP1 GFRA1 EDNRB PDE6C HMOX1 HJV AKR7A2 PRL CCL5 AKR1C3 ADAMTS3 RAB34 SDC2 MMP14 BDNF HMOX2 GUCY2D UTRN FGFR1 PLK4 COLGALT2 KCNMB1 SNTG2 P4HA1 GPR20 SEMA6C DSE KDM6A TACR2 OPRK1 EDN3 B3GAT2 SPON1 BBS9 LAMC3 SERPINA1 ITGAM LAMB3 TAS1R3 FAM20A NCOA1 SOX3 DDX5 ITGB5 COL12A1 STAT3 ITPR3 NKX2-5 FGFR4 HSD17B3 OPTN TBXA2R NRP2 GPHA2 ADAMTS13 CALCRL GNAO1 CRMP1 KIT GC COL5A1 EPHX1 CYP1A1 SEMA6B FST PDE6A P4HA3 HTR2C ATP6V1C2 DMP1 INSL3 INSRR SPARC PDGFRA GPRC6A CXCL1 PDE6H TLL1 LAMC2 HRC NOTUM ACVR2A ADCY3 NID2 PF4 LOXL1 ANGPT1 GH1 SP7 GAB1 BMP7 COL6A2 GPC5 PLXNA3 PRKD1 VEGFB RAB23 STK11 AMBN FFAR4 CLDN5 COL1A2 SPON2 LIF PLAU OGN CRHR1 NR0B1 ACVRL1 KCNJ2 TFF1 PROS1 COL7A1 COL25A1 GNAQ FSTL3 B3GLCT PIK3CG SEMA5A GPR39 SMAD9 CEP290 ADRA1B KCNN2 TGFB3 LTB4R TEAD1 ADAMTS15 LAMB2 CACNG6 OPRM1 THBS2 CD44 NID1 CHEK2 HGFAC GNB2 GPR83 RBP4 SERPING1 RECK VCAN ADCY2 GPC1 BMP1 PTX3 CRYBB2 ADAMTS14 CASR FGF7 BSG APOB DAG1 APOE GPC6 GNAZ CNR1 RAMP2 PDE6G CER1 NTRK2 FGFBP3 CYP11A1 KCNJ15 SCT COL15A1 GNAI3 MLNR DPT NPFFR2 CHSY3 CHST12 CLU ITGB4 BMPR1B THSD4 FLRT1 TFAP2B BMP5 RSPO3 CLEC3B HAPLN1 MMP16 CSH1 ADRB1 OPN1SW TRH PTGER3 MAPK14 CRHR2 GCGR GGT1 GNG2 FBN3 RGS9 TBP KCNJ6 SDC4 HDAC2 AVP MYO5A CACNA1S TEAD4 LOC102724652 PLG PCOLCE COLGALT1 HSPG2 SMAD6 ADAMTSL4 IKBKB PCSK9 PMP22 GNB1 PAPPA WFS1 CRH AVPR1A ADAMTS20 PRKCI ZFYVE16 AGT BMPER CHPF HDAC3 GPER1 CXCL2 FGF22 GHRH LGALS1 OXT PPARG COL6A6 SMAD1 ITGA6 KCNN1 TGFBR1 GPR143 GNB5 VEGFC ANO8 BMP15 GHR ZFYVE9 LAMA4 AHSG HSP90B1 COL6A3 HPSE PTGER4 SMAD7 ADAMTS7 ADRA1D TGFBR2 UGT1A6 ADAMTS6 PRSS23 HSD17B2 LAMA3 EDNRA COL20A1 ITGB3 TSHR PDX1 SMAD5 POR ADAMTS9 DRD3 PRKCG GNG12 HDAC4 CHST3 ITGB6 FGF3 APOA1 TEK FSHB SBSPON RGMA PPY FURIN SNAI1 SMAD2 PIK3R1 SRD5A1 PTPN1 CASP3 PRKCSH MIA3 GNA12 LCN2 MTOR MAPK10 FZD6 GUSB SERPINE1 COL4A4 ADAMTS5 VWF FOSL1 SPP2 CYP1A2 VWA1 DUSP1 UST LHCGR CYP26A1 YBX1 COL4A1 CYP27B1 ENG HIF1A P2RY2 GHRHR ACKR3 ITGAV CSF1 RSPO4 MMP24 COL10A1 SMAD3 ADCY7 KLB TLN1 RPL10L COL11A2 GNRH1 GPR25 AMTN B3GAT3 MAPK12 PLOD3 SEMA3B JAK2 PRKAR2B DMD TEAD2 ITGA5 FBN2 F8 CREB1 CYP17A1 OFD1 PTH2R TEAD3 GAS6 LGR6 MMP11 SHISA5 LAMC1 P3H3 RAMP3 KCNAB3 CTSB EPHB6 PDPK1 COL24A1 CILP ITIH2 GNA11 ADRA2A GNA15 VAMP2 CNGB1 PCOLCE2 GIP ITGA3 LTBP4 ADAMTS2 MC5R CXCL6 F5 TAS1R2 NCOR1 NR3C1 PLXNA4 CYP11B2 FSHR BMPR1A CACNA1D SMAD4 QRFP SMO SRD5A2 CRABP2 LPAR2 RASA2 FGF1 FN1 IL6 ADAMTS4 EGR2 FZD2 COL4A2 CHST11 IGF2R CAV1 ERBB2 RPL8 CYP3A7-CYP3A51P COL16A1 HTR6 ADM BCR ITGA11 BBS2 COMP DKK1 BBS7 IL2 IGFALS A2M PRKG2 TGFBR3 TLL2 LAMB1 CYP3A4 ADRA2C STRA6 SCTR THSD1 MC4R IGFBP7 NF1 HTR1D RCN1 BCAN CNGA2 ETS1 PRPF8 COL5A2 GDNF MC3R TOR4A PLXNB1 SCG2 ARRB2 GPC4 LOX FGF20 PTH SPINT2 SOSTDC1 ADRB2 RXRG KISS1R STS GPHB5 ITGA1 PTH2 ITGB1 PTGER1 IMPDH1 SH2B1 STC2 POMC CYB5R3 COL14A1 HBEGF FGF6 CHST7 THRB FLT1 COL27A1 ARNT ADAMTS17 ITPR2 PIK3R3 NGF GNRHR EDN1 OXTR RBP2 PIK3CB IRS2 FXYD2 PPARGC1A RUNX2 ANOS1 TEP1 PDGFA ARHGEF12 LEP NOG NPSR1 FGFR3 COL13A1 VGF SSTR2 KCNMB4 CYP11B1 MAP2K1 CTF1 NRP1 XYLT1 MMP10 ADAMTSL2 CTSK ADAMTS1 CACNA2D3 YAP1 HSD17B1 BMP10 NTN4 B3GALT6 DAB2 CHST14 TTBK2 GRIN2D HTR2B NTSR1 SGCA F2 YWHAZ CDH2 CC2D2A CITED1 ADCY6 FOSL2 NRG3 FSTL1 PTGIR TAAR6 OPN5 HSD17B7 CTNNB1 ATP6V1H EIF2A FLRT3 SETD2 GNB4 ERBB4 DLX6 LRP6 SPARCL1 LRAT COL8A2 NRG1 SPINT1 SERPIND1 QSOX1 SULT1E1 MCHR1 CHRNA1 TACR1 NKX2-2 ISLR MATN3 HTRA1 BGLAP EPO PKD2 CRTC1 CRTAP UBC FRS2 IAPP COL6A1 THBS1 BCO1 GNAI1 CLDN20 CTTN TWIST1 IL1A ADCY5 ADAM17 CSPG4 CTSL OPN4 CXCL5 GNAT3 SNAI2 AREG ACVR2B RB1 PTH1R ELN CDHR1 FZD8 COL4A3 CYP2B6 GRK5 COL28A1 SDC1 CHST13 AMELX CHSY1 THSD7A IL4 KISS1 HCRT SF3B3 PENK MFAP2 PRPF3 HSD11B1 HTR7 ADAMTSL5 GPC3 KCNJ3 FZD5 CSF2 KCNMB3 GNG11 COL3A1 MRAP

Column: Table2.xlsx-MES_0_95-Symbol
Genes (133): SMAD3 MMP13 ALB FGF7 SETD2 CD44 GNA13 TNC NANOG PDE6C EDN1 PRKAR2B DKK1 WNT11 RXFP2 TWIST1 HMOX1 HBEGF PTH TEK MAPK12 SMAD2 COL1A2 SNAI1 GNB4 PTPN1 CDH2 BMPR2 FGF3 NKX2-5 EGR2 ADCY3 ADCY5 FGF18 BBS4 FST LEFTY2 FGF4 SMAD7 ICAM1 PDX1 ITGAM ADCY2 CHRD SOX9 CCN1 LGR6 SMAD5 MMP14 BMP10 KDR DLX6 NGF GNAI3 TGFBR1 RUNX2 PDGFB NOG NCOR2 FGF20 MTOR MMP8 ANGPT1 GNA12 SMAD4 WNT3A PDGFRA GUCY2D MAP2K1 FGFR3 PGR ERBB4 GNAI2 GNAT2 NR3C1 IL1A CXCL12 IL4 SPP1 TGFBR2 ERBB2 FLT4 GNAT3 BMP7 SMAD6 IL1B PPARG SERPINE1 FN1 ADCY4 NKX2-2 BMP5 PRKCA STK11 SOX2 POU4F1 THBS1 NF1 GNB2 SPARC FLT1 CSF2 LGR4 CD34 GNAI1 TGFB3 F2 CASP3 LEP LGR5 PRKG2 ETS1 ESR2 SMAD9 IL2 RARA ACTA1 TTBK2 PDE6A INSRR BCR FGF9 FGFR4 MMP7 FGF6 VWF NCOR1 NR0B1 IRS2 ADAM17 RET ADCY6 PRKCG

Column: Table3.xlsx-p-value_0_05-Symbol
Genes (1427): DLX6 NRXN3 DNER FOXB2 NRG3 CADM2 MDGA2 CNTN4 PCDHA7 CTNNA2 TCIM SIX2 PAEP STK4 MAPRE3 DOK4 RAPH1 ADAMTS12 ZNF154 GRIN2B CACNA2D1 PRDM5 PARD6B ZNF214 TAOK1 GRM5 MMP11 MYH11 ITGA11 ALCAM REM1 GULP1 CFAP53 MARK1 KLF17 MSGN1 NTSR2 DLL3 CHN1 ADAMTSL2 WFIKKN1 CCN3 NLGN1 ITGB5 ITGB1 FRMD6 SYDE1 RASSF2 SLAIN1 CELF2 RAP1GAP BTBD17 RASGRP3 PLXNB1 LAMA2 ARVCF GPC5 PTPRH WNT5B CREB3L1 PKHD1L1 HOXA2 FAM131B ZFP64 SLITRK4 NFATC4 SHC2 WWTR1 KRTAP5-5 STC1 CHEK2 ADAMTS18 PRTG RASAL1 RAPSN CILP EXD3 PTPRM C8orf88 TLL1 FSTL5 KBTBD11 FRS3 SPRY4 WNT9B TIGD2 CELSR1 NXPH2 CHRDL2 PUM2 HOXA10 FZD8 PCDHB2 KIRREL3 RESP18 PTPN3 MAST1 TTN ADGRB3 MOB1A PTPN18 CNTNAP4 FRAT2 COL11A1 PCDHGA9 PLXND1 ASTN1 SRRM4 ZFPM2 NSMF SRGAP1 RGS20 PPFIA2 NRG4 FRMD1 DST GAB1 TEAD3 ADCYAP1R1 STRN RBFOX2 MMP15 PCDHAC2 VEGFC SEMA3G CAMKV PPP1R9B AREG LIMA1 MAP2K5 TGIF2 SNAI1 SRCIN1 GRIK5 GDF5 MOB1B INSC ARHGAP5 ZNF703 BTG2 DSCAM HES7 BTG4 CDH3 SALL4 ROBO1 CNTN1 NTN4 TENM4 ANHX NTN5 ZIC3 TLX2 PTPRT RBM15 SFRP1 COL5A2 TEAD1 ABLIM2 PRDM8 RHOT2 KASH5 GABRB2 ELN EPCAM SEMA3B CPLX2 NR2F2 NTNG2 RASSF8 EFNA3 WIF1 MMP3 GIPC2 MYO18A SALL1 PCDHB16 UNC5B PCDHB5 CADM3 GRIA2 ZNF500 DLX3 TMEM215 PCDHGA3 RGS17 VEGFB SEMA6A YLPM1 SEMA4G CDHR4 INPP5J ZIC4 AEBP2 PTN RIPPLY1 PCDHGB7 ZNF516 COL4A4 TRIM67 MDM4 EHF CLDN14 PROX2 PARD3 MMP17 TCEAL7 GDF10 CNPY1 KLF16 PTPRR MAP3K3 LRP6 PRRX1 NAV2 UTF1 NKX1-2 EREG IGSF9 EFEMP1 ELAVL2 PAK5 PKP4 EMILIN1 CNTNAP5 CLIC4 NEUROD2 RET RASA1 NDRG2 TAGLN INSM1 TEAD2 PPFIA1 SOX15 LATS1 NES SLITRK3 INHBC HTN3 CDH10 GDF6 ATCAY AKAP7 PTPN21 PHF1 FBN3 DOK7 CDH24 VRTN CDH11 PCDH17 PCDHA8 DTNA ACVR1 NMRK1 CHN2 WSCD2 FRMPD2 RAPGEF2 NECTIN1 SGSM1 SMN2 PTPRZ1 CER1 ARID1B ADAMTS14 ITGA5 NKAIN2 SUCLG1 CCDC3 SH3GL3 WNT7A CXCL12 FAM181A SMOC1 CDH19 EPAS1 ARMC2 MATN4 COL7A1 PLXNC1 COMP PIK3R1 RRAS2 VWC2L SFRP2 RASA2 TJP2 HOXC10 CLSTN1 PLXNB3 ITSN1 MTHFR SYNE2 WNT10A HOMER1 GABRB1 PTPRG NKD1 MMP16 RPRM RGS19 BMP10 GPC6 HES6 MAPK11 KLHL1 BHLHE23 AFF2 TMEM132C DIAPH1 SYNM PLXNA4 GDF1 PENK SOX11 GRIP1 TBR1 PCDHB9 CDH12 DBN1 IRX6 PTPN5 AXIN1 PTHLH SMAD2 TIAM2 PLAG1 CDH17 SYNDIG1 TCF21 TBC1D16 SYNJ2BP-COX16 CEP170B KCNJ4 PTPRE IGSF9B SOX2 LHCGR BMP7 PORCN TPM2 SMAD7 ITGB8 CDH8 DLX4 KIAA0513 GRID2IP MMP13 MMP10 ZNF490 ARHGEF11 EPHA6 SKOR2 MACF1 MKRN3 SPHKAP PCDH7 PROX1 PRKN NLGN2 NRG2 EYA1 LAMC1 BMP8B EPHA5 RGMB SYNPR TGFBR3 YWHAE MEOX2 HOXC5 SHROOM3 LSAMP ZNF114 ZNF296 SDC2 TRABD2A CCN5 FGFR3 BMPER VEGFD SP3 BAMBI PHACTR3 ADAMTSL4 RASSF6 CACNG5 CDK5 MAPK13 MLLT11 WNT10B KLF13 CDH13 BMP3 PTPRB MMP19 PREX1 MMP14 DOCK1 MAP3K12 LOXL2 MYT1 NLGN3 MECP2 DLG4 MTSS1 ISM1 HOXB7 RUFY3 PLXNA3 GNG12 WFIKKN2 SOX10 CCN2 ATRNL1 COL10A1 INHBB RASSF4 PCDHGB2 NKD2 GAP43 DDN PCDH11X NDRG4 TCF15 SNTA1 EPO WNT8B CNKSR1 CCDC88A ZNF462 DOCK3 PLEKHG4 SPEN SIRT1 ADAM17 ZFP42 CNTN5 BMP5 JAM3 NGEF SEMA5A FNDC1 COL18A1 NFIB PCDHGB3 SASH1 CREG2 RGS6 SMAD1 SLIT2 PDGFD CCNA2 LRRC4C AUTS2 AMH BCL11B TBX19 EFNA2 NEFL TBX18 FLNC ZNF92 PCDH9 CDH4 SYNPO ST18 DKK4 HIPK2 SP5 GRIN2A RASGRP2 MMP21 DKK2 WFDC1 PCDHB13 TM4SF1 NPHS1 ENAH CBLN4 ARHGAP39 LEFTY2 SOX30 NLK CACNG2 HIVEP1 RASGRP1 KIRREL1 PCDHGC3 TFPI2 WNT2 SOX17 DCBLD2 STRIP2 PLXNB2 MAB21L1 EFNA5 PCDHGA5 HOXD13 SEMA4D DLC1 CDC42BPB ZNF354C GRID2 EPS8 NRP2 NPPA COL12A1 PCDHB12 WNT16 LAMA3 MAPKAPK5 RASSF10 CTNNB1 FUS LMOD1 DAG1 SLITRK5 PDGFA LTBP2 ROBO3 ZBTB39 FZD5 MAP2K6 CLDN11 CYFIP1 NEXN LAMA5 NKX1-1 GAB4 COL26A1 SRF GFRA1 BARX1 DBX1 AEBP1 PCDHGA4 DPYSL2 COL5A1 GPC1 GABRG1 PCDHA12 RGS14 THSD7A SEMA7A ANKFN1 ARHGEF4 GDF3 TLL2 SBSPON MSX1 GRM1 ZNF367 TBX10 PTPN9 HSPB2 NRG1 ZYX PLCB4 ZNF385A PALLD GPM6B CGN PAK1 RAPGEF3 ITGA8 SSBP3 TFAP2E PPFIA4 AKAP6 PRKG1 GABRG2 SPOCK1 WNT5A RASGEF1C SYNGAP1 BMP2 MAEL ARPP21 POSTN ASPN FREM1 BARX2 SUSD5 TNMD PHLDB2 PLXNA1 APCDD1 CSRNP3 WFDC8 GRB7 PURG LRRK2 NTM IGF2 RASGRF2 CASQ2 LAMC2 PDYN COL6A3 DPYSL3 GJA1 PAK4 DOK1 ZBTB38 LOXL1 TMEFF2 RBL1 ZNF276 PTPN20 SALL2 CDH20 DYNC1I1 TWIST2 CREB3L2 SOX4 WNT11 NID2 SPTBN4 PCDHAC1 NCAM2 NNMT DMRTC2 IHH RGS2 FAT1 FLT1 FOSB TMOD2 UTRN CRMP1 WNT3A GDF11 FMR1 SMTN MSRB3 RALGPS2 PCDHA4 HOXA11 PDLIM5 BICC1 EN2 PPP1R14A NRXN2 SLIT3 MAPKAPK3 RGS11 SPRY1 EPHA2 NEUROG1 SHISA6 ITGB6 PRDM6 PARD3B RASA3 MAP4K3 AKAP9 HS6ST1 NETO1 CBFA2T2 TENM2 ZBTB10 NRTN PAX9 STK38L SMARCB1 TGFB1 GJD4 E2F5 FHIT PCDHGB1 SEMA6B PREX2 MMP1 TBX5 IRS4 CERS1 SEZ6L2 NOVA1 EFNA1 EVL FAM171B IGDCC3 NAB2 CDH1 HHIP CBX4 ACTA1 SEMA3D IGFBP6 CIC FZD7 EFS ARHGEF5 COL15A1 ZSCAN18 DACT2 PCDHB7 POU6F2 CAV2 DND1 LGI1 PDLIM4 CDKN1C YAP1 LMBR1 PDE10A EYA2 SEMA5B NCCRP1 ADAMTS16 POU3F3 CRKL ARHGEF10 GRIP2 CDC42 SOS2 APC2 PCDHGA7 ABLIM3 WNT7B ADAM12 PDGFRA FAT2 SPOCK3 CCM2 EGR4 DDR2 MZF1 HS3ST2 PTGER3 MSANTD3-TMEFF1 CDH23 SOX12 ARHGAP17 COL1A2 CSRP2 SMAD5 SIK2 FAM107A LOXL3 PCDHA11 TEX19 MEN1 MAPK4 CNN3 HELT ZFYVE9 SP8 SRRM1 FSTL3 ARHGEF7 TAMALIN SFRP5 ACTN4 CDK5R1 SRGAP2 BCR EGFL7 NOXA1 JMY BRMS1 DRAXIN CHRNA4 C2CD4C SPP1 LTBP3 GRID1 CACNG3 CSPG5 SHC3 ABI3BP SKIL CPEB1 HOXD11 TAGLN3 NFASC DAO GRIA4 STRN4 ETV4 CLDN15 ARC ARHGEF12 TGFBI HOMER3 WNT4 PIWIL4 SEMA3F PTPRF EVX1 PCDH18 PAX1 NCK2 WNT6 P3R3URF LMNTD2 SPATA13 FSTL1 MN1 RUNX2 ATMIN PTPN14 NEB CNOT6L FBN2 SEMA6C NUAK1 GRIA1 NEO1 FXR1 BCAR3 JAG1 DES MAP2K4 PCDHB10 ZNF502 DKK3 DOK5 BCAR1 VANGL1 CXXC4 ACTN3 NEDD9 CDH5 SEMA4B GABRG3 MAP2K3 MAP2K1 FLNB ERC2 TSPAN11 RGMA OPCML ZBTB18 MYO9A CBLN2 FLT4 PTS CHRDL1 GABRB3 TLX3 EFEMP2 RERE SHC1 FBN1 ADAMTS5 PRDM12 WLS NET1 GNAS NMNAT2 HOXC8 TMEM184A HES5 PCDHGA10 CSK PCDHB8 INHBE SDK1 ARHGEF9 PCDHB15 STXBP6 BHLHE41 ELAVL3 MEIS2 PLEKHG4B OLFM3 RASA4 PCDHB3 MSX2 ZIC2 TSHZ3 ARHGAP35 OPALIN WNT3 PCDHGA2 SNCB PCDHGA12 SEMA4C GIPC1 GREM2 SHC4 PDGFC FIBIN PTPRO NCK1 RUNX1T1 PCDHA9 GSX1 ETV5 DISP3 VCL ZNF671 ADAM22 ZNF529 FSTL4 PPP1R1B GJA5 DGCR2 COL3A1 CADM1 TAFA2 SMAD3 PPP2R2C ABLIM1 SDC4 F11R NMRK2 CTHRC1 BRSK2 FBLN2 ADAMTS10 FHOD1 BRSK1 POU3F1 SDK2 ADAMTS15 ZMAT3 DSCAML1 WWC1 BGN ADNP2 VASP MOB3A SPDYA DPYSL4 IRX5 PDZD7 RYR2 MAPK8IP2 ADAMTS1 PCDHB4 PLCD1 SEMA3C THSD4 SEPTIN5 SPARC FST PCDHGB5 PCDHGB4 GDF2 ROCK2 RAB3C ITGBL1 MKX LNX2 ZIC5 FBLN5 PPP2R2B INHBA ADAMTS17 CCDC102B TBC1D21 CDC25B CDH18 ITGB4 PTPRK AXIN2 BMP8A SKOR1 COL16A1 NTN1 DYRK4 PCDHB11 MAP1B SOX7 TFAP4 IRX1 SYNJ2BP LEFTY1 UNC5C PDGFRB CSPG4 SRC WASF1 RIN1 TMEM88 ZNF804A PTCH2 CAMK2N1 PLAGL2 DISC1 HBEGF FOXP2 USHBP1 PCDHGA1 DCC WASF2 TIAM1 KLF5 PCDH8 TMEM47 EZR VANGL2 ARHGAP23 PLOD1 WWOX EFNB3 PTPN12 ITGA10 PLOD2 MARK3 RGS7 MEGF11 MAML1 SYNE1 PRDM2 GBX1 FNDC4 DYRK3 MNX1 SOX6 PTPRN GFRA2 CITED2 TRABD2B TGFB3 HOXD10 RASSF1 GRIN2C VGLL2 FAT4 DAAM2 PCDHGA11 RGS3 PARD6G MYO9B ELK3 BAIAP2 TGFB1I1 PODXL2 HIPK3 DLX2 SLC6A4 VGLL3 HOXD9 FERD3L NUMBL ARTN ATOH8 TGIF1 RGS5 ZNF606 TACC1 NKX2-1 ADAMTS4 MET HIC1 KLF7 SPRY2 ITGB3 NTNG1 SOX1 ITGA9 ARHGEF17 PCDHA10 CLDN5 ETV1 PCOLCE2 ACTN1 EYA4 FZD6 GPC4 ZP2 TAC1 CTNND1 THBS1 ANTXR1 NEBL NELL1 PODXL EGR1 SMN1 FERMT2 ADAMTS8 MAML2 FAM135B CCDC6 SIX4 ADAMTS2 FRS2 CNTN6 ZFP1 SPOCK2 GRM4 COL4A3 STK3 TENM3 STK38 APBA1 EMX1 PCDH10 PCDHGC5 PTH1R MCAM IPCEF1 CTNNA3 UNC5D CHRNB2 CELSR3 HS3ST5 PTPN13 FRAT1 SLITRK2 SMAD6 GABRA6 KIRREL2 TEK AMIGO3 LAMB1 ZFYVE16 TMOD1 ZNF652 FSCN1 COL14A1 WNT9A COL6A2 DOK6 SPINK13 KAZALD1 TMEM100 APC TGFBR2 ZNF281 GJD3 CDH15 MESP1 FEZF2 FZD2 RBMS3 GSX2 EDIL3 ARHGAP29 PCOLCE IGFBP5 FMN2 CDH26 ZNF140 TCHP PSPN RASGEF1B ADAMTS6 ENG HOXD12 CHL1 FRMPD1 MYOCD PRDM16 TMEM171 PLK2 HEY2 PCDHA6 TWIST1 EFNB1 DRD2 FAM107B PCDHA3 RASGRP4 ROBO4 TJP3 LIMK1 MFAP5 EPB41L4B MPDZ SEPTIN4 MEIS3 BMP15 CHRD NFIX TAL2 CDKN1B ZFP36 LRP4 WNT2B MAGI1 PPFIA3 PRX PPFIBP1 DUSP6 CBLL1 RASL10A TSC22D2 CRIPTO CDH6 PHACTR4 TBX6 TJP1 DAB2IP CCBE1 SNAI2 DAB1 PTPN4 IGSF5 TFDP1 ADAMTSL1 PCDHGC4 ABI2 TWSG1 ZNF385C HES2 DLX1 BRCA2 ZNF607 GAS2L3 INSYN2A CDHR3 MEF2A PCDHGA8 ZBTB20 CELF4 PARD6A SDHC MMP24 TBX3 VIM RAPGEF5 KLF12 CFC1 ZNF469 RTKN ADAM23 TIMP2 LAMA4 ARID1A NOVA2 ADAM19 ITGA2 MEGF10 PCDH12 ICAM5 PRDM14 ID4 HRAS SMAD4 BRK1 SPARCL1 NTN3 FMNL2 EPHA10 MESP2 RIPPLY2 CA10 FAT3 CDHR2 BFSP2 FARP2 TMEFF1 BRINP1 CCDC184 GRM7 SLC17A7 FBRSL1 NPAS4 ZNF177 ADAMTS19 JPH3 PNCK ZBTB4 CACNG7 SPRED1 ID1 CDH16 PCDHA1 LRP1B DDR1 MMP25 TRNP1 TGFBR1 ZIC1 BRMS1L HOXB2 PCDHA13 SOX9 SYN2 PCDHA5 MAP3K4 PDE4B LIFR SEMA6D PCDHB1 RAP1B KALRN ELFN1 RGS4 ZBTB47 GAS1 ELAVL4 FGF9 AMPH GRM3 RAPGEF4 ITGA7 COL13A1 CSRP3 LGI2 PTPRU SEMA3A CDH9 AKAP11 CCND2 PCDHGA6 IGFBP4 RSPO2 AGO2 ROBO2 NEUROD4 PLCL1 TCF24 CTNNA1 GPC2 CTTN PTPRA PCDHB6 ZIK1 AHNAK2 PCDH15 GIGYF1 GDF9 OLIG1 AGRN LIN7B NRCAM LATS2 CRIM1 MSTN PTK2 CCDC157 GDNF GDF7 THBS2 TPM1 FEZF1 MTURN AKAP12 OSR2 RIMS2 TSC22D1 RBFOX1 ABL2 ZNF415 EDNRB MATN2 PCDH20 S100A4 RNF207 AHNAK SP7 NOXO1 FABP7 FAM171A1 PCDHA2 SH3GL2 CTNNBIP1 WNT8A FCHSD2 PCDHB14 GABRA5 MIA SOX18 AFAP1 MRTFB FZD1 BMP1 NRXN1 PTPN23 RECK PXN PCLO CCN4 NINJ2 FMNL3 PRDX3 SHROOM2 GABRD SATB2 DIXDC1 ACTN2 RELN CAMK2A YY1AP1 BCL6B COL6A1 ITGA3 TOB1 FRZB GLIS1 IGDCC4 PSPC1 PCDHGB6 DCHS1 ZNF492 TBX20 COL4A2 RASSF3 TBXT NODAL CDH7 BTG3 LHFPL3 FARP1 RALGPS1 FOXB1 SGCE DGCR6 NCKAP1 LAMC3 ARHGAP20 SRGAP3 GJC3 SOST WNT1 PAPLN EFNA4 MEOX1 NHSL1 CDH22 NRP1 ARHGAP19 ITGA4 ACVR1B NKX2-8 PEG3 TGFB2 LMNA

Column: Table3.xlsx-MIS_0_5-Symbol
Genes (144): SEMA3B VEGFD PPFIBP1 CDK5R1 GNG12 GRIN2A VEGFB GAB1 YWHAE SLITRK4 TGFBR1 LRP6 RASGRF2 SEMA6C FZD8 DPYSL2 SH3GL3 PAK5 DKK2 PTHLH ITGB1 PIK3R1 PTPRN CTNNB1 LAMA2 FARP2 FZD2 LHCGR PTK2 SPTBN4 SEMA6A HRAS PAK4 PPFIA1 ZFYVE9 NFASC NRCAM NRP1 WNT7A TGFBR2 UTRN SDC4 SLITRK5 NID2 AKAP9 CDC42 GNAS SLITRK2 ITGB4 SMAD2 SOST DKK4 PLXNA4 SLITRK3 ACTN1 DYNC1I1 SEMA3A DPYSL4 SHC1 LAMC3 ACTN2 LAMC2 SIRT1 LAMB1 NRP2 FUS NTN4 GRIN2C SRRM1 RAPSN NPHS1 NCK2 AGO2 DLG4 SMAD3 ACTA1 COL18A1 SDC2 WNT1 TGFB3 ITGA7 NCK1 SPARC ARHGEF7 SRC CRKL THBS1 CRMP1 CTNNA1 WNT3A AGRN SMAD5 CAMK2A PLXNA1 WNT8A SMAD1 ADCYAP1R1 BCAR1 LAMA4 CHEK2 PPFIA2 SMAD7 LAMC1 GPC1 TPM1 PLXNA3 FZD1 LIMK1 TJP1 TGFB1 CTTN GRIN2B WNT8B CTNND1 PPFIA4 KIRREL1 BAMBI PTH1R IGF2 CDH5 PAK1 ADAM17 ITGA2 LAMA3 ITGA3 SEMA6B ELAVL2 VEGFC CDH1 LEFTY2 LAMA5 PTPRA PPFIA3 YAP1 DPYSL3 DAG1 PXN RAP1B ACTN4 TGFB2 SH3GL2 NEFL CDK5 MET

Column: Table3.xlsx-MES_0_95-Symbol
Genes (21): TGFBR1 FZD1 WNT8B LRP6 YWHAE RAP1B SMAD2 WNT3A TGFB3 SMAD5 CDH1 WNT7A SMAD7 TGFB2 SMAD3 SPARC LIMK1 ACTA1 THBS1 WNT1 LEFTY2

Column: Table1.xlsx-Severe_myopia_C0271183-Gene
Genes (171): ADH7 BBS1 LAMA2 COL11A1 ERBB3 COL9A1 GPR179 TEX28 BMP2 CFAP418 GZF1 IRX5 FGF2 INSR OPA1 LRIT3 ACAN MYOC ZC3H11B ADAMTS10 ESR1 CPSF1 ZDHHC24 VEGFA RIN2 SETD1A ATP6V0A2 ARR3 HGF TBC1D24 ZNF469 IGFBP3 PTPRR DCN IRS1 ZEB2 CRYAB HS6ST2 P3H2 GGCT CACNA2D4 AMIGO2 P4HA2 ATP6V1E1 SLC39A5 RPS26 CTNND2 SLC24A1 COL2A1 MMP2 RAB28 HSD3B1 PRELP CCN2 RPE SERPINF1 KCNQ5 CREBZF CACNA1F GRM8 COL1A1 IL10 EFL1 PROM1 MIPEP LTBP2 AMD1 KERA RSPO1 TRPM1 LRP2 TMTC3 LPIN2 SLITRK6 CABP4 CYP1B1 OPTC SNTB1 IGF2 TGFB2 RDH8 KCNMA1 FGF10 PLK3 BLID PRDM5 ZNRF3 FBN1 COL9A2 GJD2 BICC1 LOXL3 RPL41 MMP3 RHO HSD17B6 SCO2 C1QTNF9B BCOR CHRM1 NDP BPTF TNKS ADORA2A CLDN19 PDE6B COL18A1 BBS12 RBP3 OPN1MW RASGRF1 RAB8A CRYBA4 MMP1 PLOD1 IGF1R BLTP3B MFRP GRK1 SAG CYP19A1 SMS GRM6 CCDC102B PRIMPOL ACD VDR ZNF644 PLXNA2 VIP EGR1 RBFOX1 SHISA6 PAX6 TGFB1 LUM IGF1 LAMA1 TTR TIMP3 CNGB3 TGIF1 RARB EPYC MYCBP2 TIMP1 NYX CMSS1 MET GNAT1 TTC8 BMP2K CRIPT RRH GNB3 FOS FMOD UMODL1 OPN1LW LRPAP1 SLC19A1 IGFBP1 IGFBP4 RPGR VIPR2 INS-IGF2 COL8A1 TIMP2 ATP6V1A SYNGAP1 JUN

Column: Table1.xlsx-Degenerative_myopia_C0154778-Gene
Genes (34): DENND1A LRP2 SNTB1 GJD2 PTPRN2 ZNF285 MIPEP FLI1 ZNF536 PML TIMP3 ZNF644 TACC2 MYC LAMA1 SPATA22 BMP6 SRPK2 RASGRF1 DHX15 CTNND2 PTPRD HGF CLSTN2 VIPR2 SPTBN1 PLXNA2 DKK1 NAV3 SFRP4 ACTC1 SAMD5 ZEB2 ASPA
